Paper: PMC5675000 (part 3 of 3)
Gene lists read by software from the paper's tables and supplementary files (Rummagene). Names were converted to human gene symbols, whatever the organism studied; row order is not kept.

Column: NIHMS906719-supplement-supp_datasets.xlsx-S10-Unnamed_5
Caption: and 226 singletons recruited to the PCGC and the Pediatric Heart Network (PHN) programs (**Supplementary Data Set 1**)
Genes (1626): ARHGAP26, MMD2, ELFN2, PCDHGA11, OR2M2, ZFR2, SCN9A, FAM20B, MAPK8, ZNF354A, ZMYM6, ARHGEF3, ELOVL3, EVL, HAPSTR1, NRROS, NOL4L, LPCAT3, SLAMF6, GDF9, KANK2, HROB, CNTN5, SH2D3A, SHPRH, ZNF185, POC5, PIK3R4, SART3, RAB3GAP2, MYH10, OR2W3, USP35, CBFA2T3, PRC1, AMMECR1, PTPRD, SLC16A3, RALGAPA1, MUSK, SPATC1, TLL1, THSD7A, WDR87, SLC3A2, HMGCLL1, SIX2, PEX1, ACTB, HHIPL2, ZNF548, CYP4A22, CFAP43, MAN2A2, SNAP91, GPHA2, SPRR3, MAGEL2, TMEM89, YLPM1, CYP27C1, COMMD1, PROKR2, IGHMBP2, NAALAD2, IREB2, ST13, ZNF138, AGPAT4, KIAA0753, LMX1A, SCN3A, DIP2B, WASF1, XRCC5, ZCCHC24, SLFN12L, SLC4A8, RAPGEF4, CHRNA9, DNAH12, FBN1, CTSB, ARHGAP21, SPEG, CPZ, OGT, BTNL9, SLC7A7, SLC4A2, AHNAK2, WDFY4, NEXMIF, SPTBN2, TPSAB1, ABCA12, SDK1, ULBP1, KIF14, ADARB2, CPED1, GUCA2A, PRPF8, ANKRD26, VCL, OR1J2, ATP4A, CASR, DHX30, CDH16, ITGAM, LARP4B, DSCAM, ZNF286A, RNH1, TUB, CSDE1, MON2, KIFC3, PRELP, ADH6, MYO7B, C1orf105, CHTOP, LPA, MTF1, CCDC191, CLIP2, GPN3, ZNF672, OR6C6, DNMT1, RTEL1, RILPL2, ADGRD1, ZMYND10, RGS7, GPAT2, RBM14, CSTF2T, THUMPD3, SLC9A3, CTAGE1, JMJD1C, TXLNG, UGT2A3, SLC23A1, ARHGAP12, IGSF1, SIK1, MAP2, TENT5C, NDUFV3, UBR4, ELL3, MROH2B, GRIA1, ACSL3, DENND4C, SLC25A26, LRRC51, SKOR1, MCEMP1, GARIN6, PRR16, C6orf118, BIRC6, ZNF560, MYCBP2, C11orf42, SLC15A4, TMEM132C, OR4D9, ST8SIA2, CRKL, RAPSN, CFAP77, IGFLR1, FLII, FN1, DDB1, BCL7A, HACD4, SPAST, DNAH3, NBEA, HEG1, SRPX, OR5D18, RARA, SLFN14, LIG3, CCDC83, DDC, STYXL2, SLC6A6, ABCB11, ADSL, SCYL1, PKD1, VPS36, VSIG8, MEPCE, PCNX3, PCOLCE2, PSG3, PAQR3, GRM8, GPR35, STX3, TRIM2, ZNF208, PTOV1, APMAP, CDV3, USP15, DSCAML1, PLXNA3, C10orf53, STEAP3, CLDND1, SYNGR1, CHD3, SLC24A1, CERS4, MX2, TASOR2, PSG5, RGS5, SBF1, MOGAT3, PLXNB2, CYTIP, ATRX, MYPN, SESN3, DOCK1, CANT1, PJA2, SENP6, THAP9, TSC22D3, CBX5, HPSE, ZBBX, MYH6, DYNC2I1, CSNK1G3, OR6C75, CEP104, VEZF1, EPHB1, PSME3IP1, MITF, FAH, PSME4, PLOD1, CIT, RAD52, TMEM174, GGN, GPR82, CCSER2, ADARB1, RECQL5, IAH1, RANBP6, SPRED1, IL20RB, STAG2, TNPO3, DHRS13, CX3CR1, FOXJ2, GRAMD1C, FOXD1, SHANK2, TRO, C19orf47, ODF2L, C14orf93, CRIP3, SCOC, PHLDB3, ARHGAP4, PORCN, NPHP4, TMEM39B, ANK2, HEXIM2, SHMT2, NAV3, ADCY8, PLEKHG2, FLNB, SUPT16H, DIAPH3, CLEC3A, LRRC10, SAMM50, IGSF9B, INPP4A, ADPGK, RANBP9, ACSM6, OTUD6A, RB1CC1, POLI, XKR6, UGP2, OR4C15, PBRM1, ITPRIPL1, TRIM17, SULT1A2, EML6, LRRC61, CDH3, RIC1, CDH23, BRD8, DNMBP, MPHOSPH9, TBC1D1, RECQL4, KIF21A, ZNF492, EPS15L1, LTBP3, INSRR, CYLD, AOC1, SMPDL3B, TXNL1, CFAP57, DNAH2, LIPE, ZNF830, SEPTIN9, CSNK1D, NCAM1, THRA, IL22RA1, PPARD, TTC27, ITGAL, EPOR, TRIM68, LYRM4, PKP4, SPTY2D1, CAMK4, GRK2, PIK3C2B, EIF2AK4, TOMM70, GRK6, ATP10B, ARID3B, ECM1, MCC, HEMGN, CMYA5, SLC8A1, EPG5, EPN2, RIMBP2, PDS5A, ASIC3, LAMA5, WWP1, IFT57, ENOX2, HNRNPD, CSTF2, SESN2, KRTAP9-8, DCLRE1C, KDM5B, CCNT2, EBI3, RPS6, SLC30A1, ZNF600, DCAF4, CEP83, OTOP1, MOGS, CCNK, MAP4K4, ZBTB34, TBL3, UTRN, TXNDC16, PRSS3, LRP1, MACF1, ZNF786, CAVIN2, NECTIN1, SALL4, FAM20C, ZBTB11, TMX1, PTGES2, DLG2, PCDHB8, MBD3, PITPNM1, HYCC1, KDM4A, PPFIA1, MCRS1, ARMH3, ESPNL, PMEL, GTF3C5, DNAH5, BCLAF3, USP28, VPS11, ACP3, CFAP52, FANCA, PPP1R26, CAMK2B, CLVS2, SPOCK3, OR2F2, ZNF644, TBC1D14, DNAH7, PTH1R, ABCC6, OR5P3, PTCD3, DCST2, MMP15, PCSK4, VAV2, SPTBN4, NEFH, UBA6, SH3RF3, PPP1R7, TMEM151B, PRDX1, MYO1C, PCDHA10, CPA4, DIP2C, ADAD2, NCOA3, APOL4, PGC, UNC5B, ESF1, SRPK1, SLC9A5, RBM15, PHC2, XPO1, ZHX2, CADPS, CAD, C11orf16, TMEM87B, NOP2, LMOD1, SERBP1, ICAM2, COL6A3, RNF20, CAMSAP1, SRRM2, SNED1, ZBTB40, RPTN, SLC4A10, DOCK2, CSMD3, PCM1, WSB1, LAMA1, SCCPDH, CYP4F12, QTRT1, CIB2, WFIKKN2, MEF2D, EEF2, USP54, PNPLA6, MLF2, UBE4B, HSPG2, TBC1D9B, NLGN3, ITPRID1, NRF1, RALGAPB, KIRREL1, PROB1, NPNT, IGSF11, LPP, ANPEP, STK10, SLC13A2, ISLR2, ATP5F1B, FASTKD5, CAPN15, KANK1, TPCN1, FBXO41, BCLAF1, PHF10, MTHFD1L, RIT2, MIS18BP1, C8orf58, CD19, NDUFAF6, BCAM, RPH3AL, ACTL7A, GPR156, PAFAH2, ZNF155, TMTC2, RLN2, DHCR7, A2M, RELN, CCDC15, TGM3, NF1, CFTR, BRF2, NLRP7, TPRKB, EDC3, FAT4, STAT2, CLHC1, RMDN2, TRABD, SERAC1, BCAR3, OR1F1, NEB, R3HDM1, ATG14, IPO4, SLC39A5, DDX25, BTNL8, CHMP4A, FEZF1, FGFR3, ZNF526, IQGAP2, RHBDF1, SMARCAL1, SLC6A3, IFI6, MYO5A, IGFN1, FGR, ANO10, DCLRE1B, TRPC7, GNL2, SLC52A2, EML2, ZNF385D, ACSF3, TMC1, MYG1, HNRNPAB, STIP1, TENM2, CNTN1, YIF1A, CELSR1, RNF216, EDNRB, NCAPH, TGM7, LCTL, AHNAK, IZUMO4, ZMIZ1, OR9A2, SRRM1, PHC3, SF3B4, CELF2, PTPN3, ATP13A3, SNX33, DHPS, MED13, SPAG5, BAZ1A, PPP1R3C, NDUFC2, CWF19L2, ASAP3, KIF21B, SUGP1, CCDC74A, CYP2D6, MOV10L1, COL21A1, APEX2, PODXL2, HDC, ODAD1, ANKRD44, TRIM5, MAML3, SLC5A3, GGA3, HABP2, FBXO45, MS4A15, SLITRK2, ATP1B4, STAM, DRC5, RAPGEF6, MCM3AP, WRNIP1, DCX, SEC24A, RNF40, PNKP, TNC, DPF3, OLFM3, LSM8, SLC43A1, LRBA, CYTH4, RPE65, RRBP1, SLC17A9, SEMA3E, SNF8, CPSF1, COPG1, KAT6A, CLUH, PCYOX1, GCHFR, LDB3, C2orf78, ABCA13, AGBL5, KDM1B, PTPN14, FLG, SETD5, FLYWCH1, MRPL10, VIPAS39, PKD1L2, PTRH2, TMEM258, ZNF468, CCDC171, SMURF1, CACNB3, ZNF407, KIF1A, MADD, LMTK2, SIGLEC9, FKBP6, NR1I3, IZUMO1, ARHGAP11A, HPS6, SFN, LRRTM3, THBS4, GLS2, CHAT, ENTREP1, UBAC1, ENPP3, GMPR2, TNNC1, ZKSCAN7, SYNE1, PDE4DIP, DRD1, STK24, WRN, GLP1R, MCPH1, MMP25, ARPP21, USP48, ARHGAP44, FAM114A2, NME6, FNDC1, IRAK1, ZBTB35, NLGN4X, SPINDOC, GRIN1, ZBTB39, CHRM4, IL16, ZNF461, KRT75, KIAA0825, SHCBP1, STIMATE, ARID3C, AGTPBP1, NTRK2, SF3B3, UBE4A, GLYAT, KIF24, STAG3, PXDN, MUC4, PHF14, CCR9, GRAMD4, MTNR1B, ATOSA, CCT6A, TMCC2, BICRA, CERKL, NDUFA8, RHBDF2, MYH8, CALHM5, ENDOV, NRIP1, MYO18A, DENND3, RMND1, PTPN12, ANO9, PDE3A, TPH1, XPNPEP2, UPP2, NSUN6, TSEN34, GIT1, HTT, TIMELESS, CACNA1D, ALCAM, USP7, RNF123, PTPRF, CLDN12, MUC5B, ARHGEF10L, PRORP, UBB, CAPN1, MAP3K19, SYT16, CAMKK2, IFT172, ZNF480, DPP4, ASXL2, TLE3, ZNF750, NR1I2, EZR, HS3ST6, LMTK3, MAPK9, DOLK, MYH7B, GNA14, XIRP2, BOD1L1, CEACAM7, TMC5, FREM2, WWC2, ASNSD1, LNX2, VWA5B2, RABGEF1, WDR20, JCAD, OR6M1, FAM184B, TMPRSS15, CUBN, LCOR, NEK6, TMEM74B, TAF2, C3orf52, MRPL54, MACC1, GASK1B, NSA2, TMEM39A, APOBEC3F, ARFGEF3, PHLPP2, CD44, UTP20, SNX25, PTPRN2, CTNND2, ATP8B1, SLC27A5, PIDD1, PNPLA8, OTUD4, GALNTL5, CCDC112, HDGFL2, CAPRIN2, COL9A3, TNFRSF1A, EPHA7, SLC15A5, ITSN2, ZNF44, PENK, FBXL12, AGAP3, DYNC2H1, UBR2, ABTB2, DPEP2, MRPL48, ZYG11A, SET, TLN2, EDEM2, TUBB3, ZNF174, NFE2L1, ZNF649, COPG2, ADAMTS2, AGPAT3, SCMH1, INPP5K, CDC123, ATXN2, PITPNB, XPO6, PRKAR1B, TMEM214, RNF31, FAM184A, KLK9, INSYN2A, ATP6V1D, NELL1, EQTN, KANSL1L, RABEP1, MAP1B, ITPR1, LRRIQ3, ACSF2, PTCH1, STPG2, NUP155, C11orf87, FJX1, HNRNPK, AR, LIPC, SON, ALK, C1R, MYO1B, LCT, USP47, FBLN2, ZSWIM4, LAMA4, SERPINC1, KCNH6, COQ8A, BIN3, SPATA31D1, SLC24A3, IL6R, CRLF2, ERGIC3, TNFRSF19, CSF2RB, EHD1, SGTB, ZNF384, DBNL, GPRC6A, BRD10, KCTD14, PLXNA1, PRR27, TUBGCP2, PTPRU, SCIN, HID1, P2RX7, SYNE2, COMMD6, KLHL12, ZDHHC16, INPP4B, VWA8, ANKRD55, SETD7, ECT2, ST6GALNAC5, FER1L6, EPB41L3, SCP2, TNRC6A, ZDHHC11, JAKMIP1, NAP1L4, CPLANE1, CPO, DPH1, ENPP6, LUC7L, PLXNB1, TFR2, ASXL1, ESYT2, PSD, PLCXD1, MPEG1, CFI, PASK, PDCD4, PLXNA4, IBTK, MAGI1, LRRC31, ZNF319, FAT1, S100G, MECP2, DOT1L, IGF2R, QKI, MYOM2, ZNF554, DGKH, NOB1, WDR26, RALGPS2, KCNH1, ALDH1B1, PRSS53, CDK14, CACNA1E, ZNF77, FLAD1, ARRB1, FRYL, CHST2, ACTN1, VPS53, HK2, BECN1, SIRPB1, LZTR1, CHD6, HMGCR, USP49, EIF3H, SLC2A1, SLC7A2, CBFA2T2, ZNF469, MYLIP, RRAGB, TYRP1, NIPAL4, MUC16, AKAP9, SOAT1, ABCA4, OSBPL3, WDR25, USP34, RABGAP1, KIAA0232, KLK15, POLQ, SAMD9L, VSX2, ARMC12, TUT1, PRPF40B, LGALS8, PDXDC1, DISP2, SNRNP200, DGAT2L6, SETDB1, NFIC, NAA20, MCF2L, PPCDC, KLHL21, COL12A1, WBP1L, JPH3, SRFBP1, CLEC4F, TMEM94, LRP2, DDX1, AIFM1, ANKRD11, HNRNPLL, TSKS, TRIP4, VPS13B, LSS, DAB1, PPP4R4, SELENON, MCM2, CDC7, FCRL3, PREX2, STARD8, CSRNP2, PLXND1, NSL1, GSPT1, MAGI3, CD248, RAD17, DHX15, FIP1L1, PSEN2, VPS35L, TMEM170B, APOA2, DYNLT4, ABHD16B, EXOC2, FGL1, PBX4, MDP1, SPTA1, MYH14, CCDC116, GFPT2, SLC23A3, POP5, SCN5A, TTC28, SLC39A12, MAP4, CNGA1, PBX2, TCF12, OPLAH, GNPAT, MPG, LPL, ALOX12, GLI2, TTN, RBM26, PRICKLE3, G3BP1, SPICE1, ADAM23, IPMK, OR6V1, RSU1, SP140, ITM2C, POGK, MAP6D1, SYTL3, PTPN13, SMAD5, TRIM37, EIF4G1, CTXN3, MICAL2, CLASRP, PRKCB, MMP8, IFIT1B, FBXW10, CHI3L1, RTCB, CAMSAP2, ZBED5, RGSL1, AKAP13, ABCC11, WSCD1, GH2, KRT83, CENPN, MYO1A, ATP13A1, CNTNAP1, KIF16B, PGAM5, PSMB6, HIVEP1, AFF4, AOPEP, HDAC7, ABCA3, ITGB3, PGM3, RAMP3, ANO6, NAT1, MYCBPAP, SYNJ2, MED22, ST8SIA6, TPPP, NCKAP1L, VWF, USH1C, RYR3, SSX5, KMT2C, B3GNT2, TAS2R43, CNNM2, RPS6KL1, SYT4, FTO, TOGARAM2, NECAB3, NLRP2, DUSP4, ZNF345, WNK3, OSBPL5, CARD14, COL16A1, DNAH17, ORM1, TBCCD1, MBD5, SACS, N4BP1, PIEZO1, DBF4, INPPL1, ARL6IP4, PHKA2, DCANP1, BDP1, SASH1, ZFYVE9, SPATS1, RFX4, ZBTB49, ADGRV1, AHCYL2, TBCK, SELENBP1, ABCC1, PLPBP, PRCP, PLEKHD1, LRPAP1, MRS2, DTYMK, DOCK4, KRABD2, MRPS27, ANGEL1, FOXK2, TMEM63A, SCRIB, AAMP, SKA2, VCP, ENAM, PLEKHG4B, SLC25A6, CFAP44, ZNF692, SMG7, GUSB, PPRC1, BRCA1, NSD1, OLFML2A, EPB42, TACC2, ZNF20, IARS1, TDRD5, HOXD4, XRN1, KRT12, KRT39, APOB, TENM4, GBP1, LRP6, DCAF12L1, MAPK15, KLC2, TEX2, TRAM1L1, COQ8B, CCNG1, KIF6, IRF2, ZW10, ROBO3, LDLR, MC5R, GBA2, AP5Z1, ZNF623, CYRIA, KCNT2, SLC12A2, PABPC4L, FGA, SPAG9, MED12L, LONP1, OR10P1, ZC3H7B, ALPK1, ZSWIM6, ATF4, SNX20, IL7, FUT1, ACOX3, RUSC2, SPTLC2, GIMAP8, DOCK9, GET4, KRT38, RNF213, TCP11, KRT82, C17orf107, APOL6, HECW1, KDM5C, TSC2, EP300, P2RX1, MINAR1, GLCCI1, PCF11, GALNT17, FAM53A, ABHD5, MKNK2, ZNF780B, LGALS13, WWP2, CNOT4, LRRK1, MED13L, MOV10, NCKAP5, POLR1C, GRM4, GTF3C3, ACTL7B, MAPK8IP1, PITRM1, ADAM18, SMCR8, UGT2B10, ATG2A, PHF8, NAPRT, GPBP1, UGT2B4, LTF, ADGRB2, ADGRE1, ZNF217, STRN, TM9SF4, CORO2A, SLC45A2, CENPW, SETD2, AGO2, DGKG, ARHGEF19, ADGRL4, RERE, P2RX2, OR13F1, MAP3K6, SNX29, NUP93, TTC21B, WDPCP, ZNF835, SORL1, COL27A1, OTOF, PLD5, DOCK10, GOLGB1, EIF3A, GRK5, ZNF780A, GPR119, FBXL18, PTPRJ, SMOX, ARSI, NCOR2, MYBL2, PPA2, SERPINB4, SENP7, TRPS1, DGKD, TMCO4, PRSS38, VAC14, TELO2, FANCG, ZNF648, PLEKHA7, SLFN13, HAS2, COL14A1, SBNO1, VPS18, MLIP, FSAF1, ZNF442, DHX37, PRKCG, NRK, PAPOLA, ANKFY1, TBX21, CHRNB1, WDR75, SBSN, PLCH1, ALDH18A1, PLIN1, BAZ2B, DDX50, ADGRB1, NTN3, MUC17, TTLL5, HHIPL1, CERS2, ADD3, MYO1H, HMGB4, OR1A2, IFI44L, U2AF1, POLR2A, SLC16A13, SRCAP, EID3, TBC1D25, RAI1, LATS1, INTS15, GART, SFI1, HELZ2, SPATA20, ABCC8, STARD9, COL4A4, LTBP4, PI4K2A, NIFK, GZMA, TAS2R9, MOB3C, SEMA5B, TYW1, ZNF320, ADGRG4, WDR6, ASCC3, ARHGEF11, LRCH3, INSC, RIPOR2, TTLL1, PIK3C2A, DRC7, DPP9, ADAMTSL1, GPR148, FAM149B1, ZNF627, DZANK1, SLC38A8, GK5, POGZ, PUSL1, VWDE, ANKMY1, HEATR5B, TPRA1, KMT2D, USP8, UBTD2, TBC1D16, OR10K2, SHC2, GCNT2, FBXO38, OR6C2, BCAR1, GRK4, MUC2, TRIM9, DOP1B, ARPC1B, H1-8, OR4N2, PARP12, TRIM72, SERPINA5, TNN, SLC4A4, ZNF423, SDHA, MTERF1, ZP1, NNMT, C1orf116, HIVEP2, PIAS4, GPR171, ZNF235, ZNF230, SMC4, PPP2R1B, TTC7A, PPP1R12B, CA7, SPDL1, ANKRD34B, RALGAPA2, COBLL1, UNC13A, SPMIP3, URB1, OR10Q1, MAPK8IP3, NLN, SBNO2, GLIS1, TSPOAP1, FARSA, LAMA2, TRIM46, KLHL7, FGD5, PARP10, HIP1R, ITGAV, NELFB, ENPP5, GGT7, ESYT1, ARFGAP1, ZNF232, NXPE2, PBXIP1, ITGB1, HERC2, CABP5, CGN, ZNF687, RAPGEF2, MTFR1, MYD88, OGN, ALG6, IFNL1, CST11, TMEM87A, H4C8, IGLON5, PRKX, SLC5A9, LRP5, ABCG4, ADAMTSL4, TCERG1, GAPVD1, SCAPER, CDC42BPG, LMBRD1, RHOBTB2, TNS1, PITPNM3, BANK1, DISP1, REDIC1, PDCD11, GPC1, SMG5, SF3B1, TACSTD2, SLFN12, TENM1, PLEKHA4, CRTC1, KLHL11, SPTAN1, HELQ, NCAPD3, KRT85, PCCB, ZDBF2, SEMA4C, PSMD3, AKR7A2, FERRY3, DNAH10, KRT26, BIVM-ERCC5, IFNA4, SLC12A4, CNTRL, LRRC25, CDK18, SCNN1D, ADGB, SPTBN5, ZFYVE26, BRD2, MBNL1, ARMC1, DDR1, ESRP2, RASA2, MSLN, TRIP11, ATG9A, RAB30, NXNL2, CCDC27, THOC2, TOP6BL, ACO2, NDC80, LGR5, SCYL2, SLC30A6, CNOT3, TMEM79, UTP25, TTC12, ERICH3, CATSPERD, OBSCN, UBA7, BSN, PDCD6IP, RTN4RL1, ACSM4, LAMC2, RFX3, WASF3, OR4M2B, SYNPO, CNTN6, COL11A1, SMTNL1, IRAK2, SLC26A7, SYNGAP1, ADGRB3, ADAM10, FPR3, DCHS2, DLGAP3, TMEM260, HPS5, FGD3, BAP1, GLRX3, CHD7, DSPP, ADRA2C, KMT2E, NUDT16L1, BYSL

Column: NIHMS906719-supplement-supp_datasets.xlsx-S10-Unnamed_6
Caption: and 226 singletons recruited to the PCGC and the Pediatric Heart Network (PHN) programs (**Supplementary Data Set 1**)
Genes (1640): SPOCK3, PROB1, C3orf52, STPG2, CCSER2, CCDC74A, CFTR, TMTC2, SLC3A2, ZFYVE9, ADGRB1, PSEN2, RIPOR2, TASOR2, SPTBN4, SKOR1, ZW10, PPRC1, TDRD5, RRAGB, RALGAPA1, FGFR3, TSC2, PCSK4, TLL1, TRIP11, SDHA, PGM3, PPCDC, KIF21A, MKNK2, CFAP43, PRKAR1B, ZKSCAN7, GART, CLASRP, CCDC15, MOGAT3, PDE4DIP, ALK, SCRIB, DYNLT4, VPS53, CYRIA, CHD6, TRPC7, ARSI, KMT2C, IAH1, TIMELESS, CUBN, TNNC1, FGD3, KIRREL1, WDR87, PKD1L2, SBNO2, VWDE, RYR3, PDE3A, DDB1, GAPVD1, IBTK, EVL, ADGRE1, SCYL1, TLE3, COL11A1, SERPINC1, VPS13B, RAPSN, TUBB3, HELQ, MUC16, PRKCG, TCF12, SYNPO, DOCK2, USP54, EDNRB, PRSS53, FNDC1, MCM2, KIAA0753, CA7, TUB, CWF19L2, TMEM94, DPP4, GTF3C5, ZNF442, GFPT2, RBM26, BIN3, AKR7A2, TMEM170B, FOXD1, IFIT1B, OTUD4, HK2, ADGRB2, SLC7A2, PTPRJ, HPS6, ITM2C, MROH2B, VAV2, ACOX3, AHNAK, NPNT, SEMA3E, ADRA2C, DLGAP3, PCDHA10, XRCC5, PPA2, FKBP6, KCNH6, CSF2RB, SLC15A5, STEAP3, STARD8, HPSE, NDUFV3, ATP6V1D, CTNND2, ENPP6, ARHGAP4, PORCN, SLFN12L, MYOM2, STAG2, CDC123, KCTD14, GBP1, MYO1B, SENP6, SART3, IFI6, CABP5, LMTK2, ST8SIA6, KCNT2, PRPF40B, HDGFL2, KIF1A, SLC45A2, EIF4G1, MCC, AAMP, COL16A1, MUC5B, ODAD1, PLIN1, ITGAL, HPS5, RIMBP2, SMURF1, GLYAT, ARMH3, NNMT, SNX20, HROB, MMD2, ST13, MEPCE, IREB2, HIP1R, CDH16, OR1F1, ITSN2, MX2, VCP, NIPAL4, SLC17A9, RECQL4, GPR171, LMBRD1, KLC2, MTHFD1L, MAN2A2, OR6V1, SLC6A3, DHRS13, HECW1, NXPE2, TENM1, ZP1, ALDH1B1, PIK3R4, POLQ, TCERG1, SLC24A1, EML6, UBR2, FBXL12, CERS4, FAM20C, VAC14, SLC7A7, ABCC8, CHRNB1, EBI3, FBXW10, ITGB3, IL16, HDC, NPHP4, RBM15, ITPRID1, AHCYL2, TENT5C, PLEKHG2, DRC7, WSCD1, SLC38A8, ZSWIM4, ABCC6, TMEM174, IGF2R, GLRX3, C19orf47, CFI, MAP3K19, EML2, TYRP1, PCDH20, APOL6, ANO6, ABHD5, TBC1D1, PPP1R3C, NIFK, SLC30A6, TRIP4, DHX15, PI4K2A, ANKRD55, PPP1R7, CLDN12, ZNF600, NEFH, ADAM18, KRT26, GK5, CAMSAP2, MLIP, DYNC2H1, SH2D3A, SCN3A, MTFR1, MED13L, HTT, TPCN1, MAPK8IP3, RNH1, CEP83, ANKRD44, EPB41L3, MAP3K6, PMEL, PPP1R26, CHTOP, NUP155, FUT1, OR6C2, GLP1R, ARHGAP26, IQGAP2, U2AF1, MYO18A, DENND4C, RALGAPA2, PRKCB, SESN3, EIF3H, NEB, PLXNA1, ASIC3, NCAPH, ZNF2, NAA20, ZBTB11, SRPX, AP5Z1, ADAM10, TSEN34, ZNF644, CASR, AGBL5, SRCAP, FLAD1, WDR20, PHLDB3, MRS2, NCOA3, PKP4, KRT38, C8orf58, SERPINA5, APOA2, ALG6, CEACAM7, MLF2, TMEM39A, WASF1, ASXL2, C1orf116, CACNA1D, PRPF8, SPTA1, THUMPD3, LRRC31, PRR27, ADAM23, CDH3, UBE4A, TUBGCP5, IFT57, GNPAT, OR2M2, SPTLC2, KAT6A, LRRIQ3, ARL6IP4, UGT2B10, ZFR2, SMTNL1, SLC9A3, PLEKHA7, CALHM5, ADCY8, ABCA12, TSKS, OR4N2, SMPDL3B, CAMSAP1, EPN2, VWA5B2, IRAK1, LDLR, RAD17, LYRM4, FREM2, GUSB, ATOSA, ZNF692, TBC1D9B, ACTN1, ARID3B, ANPEP, P2RX1, SLC16A13, ZBTB39, MRPL48, MMP25, ZNF560, OR4D9, DCX, AFF4, HAS2, COL9A3, PHLPP2, PTPRN2, GDF9, PCF11, ANO10, ERGIC3, MS4A15, CSNK1G3, LGALS13, GARIN6, ALCAM, ARMC1, WWP1, RGS5, ARHGEF10L, ATP1B4, FAM184A, CSTF2, CFAP57, C1R, FLII, SPTAN1, ZBED5, ABCC11, MYO1H, BAZ2B, GRK5, IL22RA1, DCAF4, MAP1B, PODXL2, NCOA4, KLHL7, GRAMD1C, ADAMTSL1, RNF40, AGPAT3, DCAF12L1, C11orf87, NAV3, FIP1L1, MDP1, MCM3AP, SIK1, GSPT1, CNTN5, ZNF77, PLXNA4, TMEM214, SDK1, GPR119, NUDT16L1, SIX2, TEX2, BCAM, CIB2, VPS11, C6orf118, GLCCI1, LTBP3, DUSP4, MYG1, KRT83, SLC4A10, CNGA1, NELFB, ELOVL3, TMCC2, ANKMY1, ZNF384, SRRM2, OR13F1, ZNF750, WDR6, ZBTB34, ZNF286A, LONP1, SBF1, CCDC191, GIT1, IL6R, DPH1, ITGAV, RLN2, SLC23A3, ZHX2, UBAC1, ZFYVE26, LRP5, ECT2, MMP15, BAP1, ACTL7A, ALDH18A1, STIMATE, TMEM258, PBX4, PENK, GRK4, GPBP1, MYH6, RASA2, PROKR2, LRP1, CRIP3, IFT172, UTRN, HEATR5B, DOCK10, KDM4A, MYLIP, MACF1, BRF2, XPNPEP2, TSPOAP1, SPRR3, HSPG2, RARA, FASTKD5, SBNO1, TPSAB1, THRA, ZNF623, LRRK1, APOL4, UPP2, OR9A2, NFIC, SCIN, GOLGB1, MINAR1, OR2W3, ANKRD26, USP49, CNTN6, STX3, LTBP4, XRN1, KANK1, CBFA2T3, GRAMD4, DNAH17, SLC52A2, SYNJ2, TMEM260, KIF16B, FOXK2, ARHGAP11A, PTOV1, TXNL1, GPN3, ZBBX, OR8B2, ECM1, PREX2, SMARCAL1, SHC2, NAT1, LIPC, ZNF44, SLC43A1, MAP4K4, DNMBP, COL12A1, TRIM46, TMCO4, MED22, MAP4, ARRB1, TPH1, R3HDM1, FANCA, CLEC4F, ADGRG4, SPAST, SULT1A2, SNX33, TENM4, AGTPBP1, TMEM87B, MYH10, KRT82, SBSN, DDR1, CCT6A, SLC39A5, KCNH1, ST8SIA2, FPR3, HMGCR, SLC9A5, PSD, PTCD3, STAT2, UBTD2, APOBEC3F, SYNE2, ZNF423, ALPK1, LMX1A, NBPF9, PTPRD, JPH3, PKD1, SPEG, SON, IGLON5, SFN, CLIP2, QTRT1, RNF20, SF3B4, MED13, SYNGR1, GALNTL5, GPHA2, ITGAM, PLPBP, PCDHGA11, SNX29, ATF4, EEF2, MACC1, DYNC2I1, IL7, CLVS2, RPS6, C2orf78, PDCD11, CRLF2, AR, RPE65, PPP2R1B, WDFY4, SELENBP1, MPHOSPH9, ADARB2, NCAM1, H1-8, PGC, CELF2, PTPN14, TMEM151B, CPED1, MADD, ESYT1, CPO, KDM5C, MAP2, TBC1D14, HS3ST6, WASF3, TRIM37, WDPCP, KIAA0825, CRTC1, GUCA2A, UBR4, EPB42, FCRL3, CLDND1, ESF1, PLCH1, ARHGAP21, BECN1, NRROS, TACSTD2, POLI, TNFRSF19, STRN, SFI1, PCNX3, TRIM72, PRELP, ZBTB35, SCOC, PLEKHD1, RNF216, SLC25A6, PHF14, SPAG9, YLPM1, RTCB, ADAMTSL4, ZNF835, MYH14, DCLRE1C, H4C8, PAQR3, NLRP2, ZNF320, TRAM1L1, OR6M1, MCF2L, SPAG5, GNL2, CX3CR1, SNRNP200, HHIPL2, FAT1, SYT4, ZNF672, HID1, ABCG4, MAP6D1, PTH1R, IZUMO4, WDR25, TTLL5, AMMECR1, PTPRU, REDIC1, NAA38, CCDC39, MEF2D, FBXO45, PARP10, INPP5K, OR6C6, ARMC12, CSRNP2, IFNA4, N4BP1, COMMD6, MPEG1, IGFN1, RNF123, ADSL, NRF1, CIT, POGK, GH2, AKAP13, CNTN1, LCTL, TTC28, RALGAPB, GPR179, ARFGEF3, VWF, ESPNL, DIP2B, CAPN1, CST11, SH3RF3, CYLD, COMMD1, DNAH7, OR1J2, EQTN, MAGI3, CCDC112, CSNK1D, OR8S1, GLS2, CFAP52, OBSCN, ABCA3, WBP1L, C1orf105, MITF, DDX1, SNAP91, PGAM5, QKI, AGPAT4, NECTIN1, ATP5F1B, UBA7, GMPR2, CYP27C1, ALOX12, ELFN2, ZNF526, USP35, ISLR2, MYCBPAP, ZNF480, MOV10, CHI3L1, TBC1D16, SLC4A8, CAD, PLXNB1, ITPRIPL1, RHOBTB2, SLC15A4, DOLK, UTP20, SLC25A26, ENAM, SPTY2D1, CNNM2, PHKA2, KMT2D, HNRNPLL, BTNL9, PXDN, ATRX, PPP4R4, PIEZO1, CHAT, PLXNB2, NAP1L4, CDC7, CDK14, WFIKKN2, MYCBP2, MAML3, PITPNB, WDR26, ZBTB40, SELENON, NCOR2, COL14A1, KRT85, ATXN2, ADH6, KIF6, SPATA31D1, VWA8, OR4M2, PPFIA1, SRFBP1, RB1CC1, HNRNPK, ACP3, IZUMO1, C11orf16, ARPC1B, DPEP2, ZMIZ1, GRIN1, AOC1, BRD8, MIS18BP1, SCNN1D, OR5P3, PHF8, ANK2, COL4A4, COL21A1, SLC24A3, TTC12, TMPRSS15, SPTBN2, CPZ, USP34, CERS2, LAMC2, RHBDF2, MCRS1, ANGEL1, POLR2A, PRDX1, KDM5B, THBS4, TAS2R9, EPOR, ULBP1, PLEKHA4, ZNF786, TNRC6A, GNA14, TUT1, RHBDF1, STARD9, PSG3, TNS1, TMC5, CANT1, DSCAML1, SLC5A3, CNOT4, LCOR, CACNA1E, STAM, TELO2, RAI1, PAPOLA, HMGB4, LUC7L, SPATS1, NCKAP1L, PEX1, SALL4, DBNL, SETDB1, DBF4, DOT1L, TRIM9, PHC2, NR1I3, PIAS4, ERCC5, OSBPL3, RIT2, TNC, LAMA5, SMOX, PDXDC1, P2RX2, CEP104, ADGRD1, LRRC61, PPP1R12B, ASNSD1, CAMKK2, TACC2, IGSF9B, FAM20B, ANO9, PLEKHG4B, DTYMK, SIGLEC9, TMEM74B, DDX50, BRD10, DOCK1, SCN5A, TTN, FOXJ2, VSX2, ANKFY1, EP300, MC5R, SETD2, KIF24, SP140, PCM1, IGSF1, TYW1, KRT75, GGN, CHN2, SNX25, NDUFAF6, NSUN6, DGKD, ACO2, BAZ1A, TNFRSF1A, MOGS, ZDBF2, DSPP, MAGEL2, ARHGEF11, UBE4B, VPS35L, ZNF461, RALGPS2, ARID3C, FGR, NDUFC2, MPG, YIF1A, ATP13A1, TMEM79, BICRA, CCR9, LTF, DRD1, KLK15, GRM4, PTPN12, RTEL1, WSB1, WNK3, RABEP1, GIMAP8, TOGARAM2, RFX4, KMT2E, ZNF627, CYP4A22, NXNL2, SUPT16H, MMP8, DOCK9, RAPGEF6, SAMD9L, VIPAS39, SHCBP1, MYPN, ADGB, CGN, ACSF3, SEMA5B, CHRM4, SETD7, PSME4, B3GNT2, FAM149B1, FJX1, OTOF, CYP4F12, SLFN12, ORM1, NBPF11, INSRR, SERAC1, HERC2, ZCCHC24, HEXIM2, ADD3, FEZF1, TMEM63A, CENPW, AIFM1, GPR156, BRD2, PRR16, HELZ2, JMJD1C, ZNF174, S100G, MCEMP1, RMND1, GPR148, ARHGAP44, CCDC171, CHD3, ZNF319, DSCAM, ENOX2, CMYA5, SLC23A1, CD19, KRABD2, PLXNA3, PITRM1, PRSS3, VEZF1, NEXMIF, WWP2, MUC2, OTUD6A, OGN, EZR, PBX2, PIK3C2A, MON2, DRC5, ASAP3, TUBGCP2, ADGRL4, TRO, HDAC7, SCN9A, CLUH, RAMP3, ACTB, MICAL2, THOC2, UNC5B, RMDN2, KLK9, SLC4A4, LRRC25, AGO2, FANCG, STK10, SPATA20, ENDOV, ZNF780B, XIRP2, AKAP9, ZMYM6, PSMB6, EHD1, DNAH10, UGT2B4, HABP2, ZNF385D, RPH3AL, IL20RB, AOPEP, PNPLA8, PPARD, INPP4A, CPLANE1, NRK, IFNL1, LPL, ANKRD34B, GPR35, VPS36, SENP7, LSS, COPG1, XPO1, TTC7A, CBFA2T2, USP28, CD44, LRBA, LMOD1, ZNF554, SPTBN5, FBXO41, NCAPD3, KIAA0232, USP48, OPLAH, NLGN4X, SPATC1, SESN2, FARSA, PIK3C2B, DOCK4, SRRM1, SEMA4C, ZNF830, GRK2, LRP2, DNAH2, CTXN3, TMC1, KDM1B, THSD7A, HNRNPAB, KLHL21, MYBL2, DDX25, PNKP, DLG2, DISP2, MRPL10, G3BP1, COBLL1, ZNF230, SMCR8, AGAP3, NFE2L1, ESRP2, FAM114A2, SETD5, GRM8, TAS2R43, XPO6, UGT2A3, TXLNG, JAKMIP1, LARP4B, SYT16, CDH23, SPDL1, SLC13A2, PDCD4, LAMA1, DZANK1, SCAPER, WRN, ZNF548, SLC26A7, LIG3, ACSM6, LCT, UBA6, MUSK, ENPP3, MTF1, RANBP9, SCP2, SCMH1, RUSC2, RFX3, ADAMTS2, SF3B3, FERRY3, NELL1, TTC21B, MAPK8IP1, DHX30, SF3B1, OR1A2, PLXND1, SLC27A5, CHRNA9, MOB3C, HHIPL1, PRCP, MYH7B, SLC4A2, SERPINB4, OLFML2A, PHC3, MUC17, CYTH4, EDC3, NOP2, PARP12, CDK18, POLR1C, SLITRK2, CSTF2T, KIFC3, MRPL54, DNMT1, RNF31, BDP1, FER1L6, GASK1B, EPG5, RPS6KL1, TRIM2, PAFAH2, POP5, TGM7, ARFGAP1, MYO1C, ELL3, PCCB, TBL3, GBA2, TFR2, A2M, KIF14, TMEM87A, ACSL3, NOL4L, ZNF232, NME6, ZDHHC11, ZNF492, PITPNM1, SOAT1, ACSF2, ENTREP1, ZBTB49, SAMM50, PCDHB8, USP15, NLGN3, PSG5, URB1, TTLL1, FLYWCH1, BCLAF1, CORO2A, FBXO38, LDB3, PTPN13, NTRK2, INPPL1, SACS, ARHGEF3, PLCXD1, NLN, TBCCD1, FCGBP, PTRH2, BCLAF3, EPHB1, SPMIP3, SLC12A4, BANK1, STIP1, IPMK, KIF21B, GRK6, LATS1, CCNG1, CNOT3, SYNRG, LRTOMT, MYH8, RTN4RL1, TM9SF1, GLI2, NRIP1, CAVIN2, DNAH3, CNTNAP1, MBNL1, WRNIP1, LIPE, NDC80, USP47, SLC39A12, MBD3, CYP2D6, USP7, PRC1, FTO, TPPP, LAMA2, MED12L, ICAM2, CRKL, FLNB, CNTRL, NR1I2, STAG3, SLAMF6, APOB, ZNF468, PABPC4L, SMG5, DNAH5, HAPSTR1, RAPGEF2, CATSPERD, TRABD, GGA3, VPS18, BCL7A, ARPP21, SPINDOC, ABCC1, PITPNM3, TMX1, PTPN3, CTSB, PUSL1, UGP2, TM9SF4, BRCA1, ASCC3, GLIS1, CTAGE1, PSMD3, KLHL11, ATG9A, CYTIP, PJA2, SRPK1, PHF10, COQ8B, ADPGK, NTN3, TSC22D3, DCHS2, NEK6, LAMA4, GRIA1, FAH, ERICH3, TMEM89, LGR5, SHANK2, PRSS38, TLN2, DPP9, CDC42BPG, OR5D18, DHX37, SMG7, RECQL5, CHD7, STK24, OSBPL5, EID3, TCP11, LNX2, DIAPH3, GALNT17, ODF2L, RABGEF1, GPRC6A, MAPK9, MBD5, IGSF11, OR10P1, PCYOX1, ENPP5, DOP1B, LRCH3, CLEC3A, DCST2, RBM14, JCAD, SLC2A1, TGM3, ZNF687, MYO5A, SEPTIN9, SNED1, SLC5A9, COL6A3, ATP4A, FBXL18, LPA, VCL, CFAP77, DAB1, ATP8B1, CSDE1, TNPO3, HMGCLL1, ZNF354A, GCNT2, LPP, HACD4, SYNGAP1, CCDC116, TMEM39B, FGL1, EDEM2, FAT4, GPR82, SIRPB1, DCANP1, CACNB3, CSMD3, ZNF217, LRRC10, HEG1, FSAF1, FRYL, DISP1, MAPK8, ABCA4, UTP25, HYCC1, MECP2, EIF3A, BCAR3, RILPL2, SLC30A1, TTC27, GGT7, GET4, CCDC83, OR4C15, ACSM4, CDV3, WWC2, ARHGEF19, ACTL7B, TPRKB, PRKX, IGFLR1, ZNF649, CAMK2B, SPICE1, SMAD5, SET, EXOC2, KANSL1L, BIVM, PRORP, NAPRT, PSME3IP1, SHMT2, SLFN14, TNN, OR10K2, PRICKLE3, RAD52, FGD5, SMC4, SYTL3, OTOP1, SEC24A, CFAP44, ANKRD11, SASH1, ABTB2, PNPLA6, CERKL, EPHA7, FAM184B, IPO4, CAMK4, PCOLCE2, DCLRE1B, DNAH12, APEX2, DENND3, GPC1, PIDD1, PASK, RGSL1, RIC1, ZNF20, BCAR1, KRT39, USH1C, SPRED1, CARD14, TPRA1, OR10Q1, ZNF780A, ZNF235, EPS15L1, ADGRB3, LMTK3, ZNF648, KANK2, CADPS, UBB, POC5, RPTN, DHCR7, TBC1D25, KLHL12, NLRP7, NECAB3, MRPS27, ZSWIM6, SGTB, LPCAT3, COPG2, SLC16A3, TRIM5, ZNF155, EIF2AK4, ABHD16B, CHST2, ST6GALNAC5, CBX5, ABCB11, GTF3C3, HIVEP2, MAGI1, THAP9, RAB30, ATP10B, FGA, NBEA, PLD5, CLHC1, CCDC27, CD248, COL27A1, ZNF345, ITPR1, XKR6, BIRC6, SUGP1, ATP13A3, OR2F2, PLOD1, TMEM132C, RANBP6, NUP93, SHPRH, ITGB1, RNF213, SERBP1, HOXD4, LRPAP1, INSC, ASXL1, OR6C75, ZNF138, USP8, LZTR1, IFI44L, SKA2, MSLN, MTNR1B, HIVEP1, NAALAD2, BOD1L1, INTS15, RELN, MYO1A, ADGRV1, ESYT2, APMAP, DGAT2L6, INPP4B, OGT, RERE, SLC12A2, MUC4, C10orf53, HEMGN, H3C8, C17orf107, GCHFR, ZNF185, NSD1, RABGAP1, CCNK, IRAK2, CENPN, PTCH1, AHNAK2, MTERF1, FAM53A, ATG2A, ADARB1, CELSR1, CPA4, GZMA, PTPRF, ZNF407, LRP6, PBRM1, TENM2, RAB3GAP2, NDUFA8, ZMYND10, ZYG11A, FN1, SYNE1, BTNL8, TBX21, HNRNPD, KRTAP9-8, TRPS1, RGS7, CAPRIN2, IRF2, TOP6BL, TXNDC16, RRBP1, ABCA13, RSU1, SCYL2, TAF2, DDC, INSYN2A, NF1, DGKH, MYO7B, TOMM70, NSL1, MYD88, WDR75, FBLN2, DGKG, DHPS, PDCD6IP, C14orf93, SLFN13, ZNF469, CCNT2, VSIG8, POGZ, TRIM17, UNC13A, SNF8, ARHGAP12, NSA2, ROBO3, KRT12, PTGES2, FLG, CAPN15, MOV10L1, ATG14, SSX5, ADAD2, LGALS8, SCCPDH, C11orf42, RAPGEF4, MAPK15, NCKAP5, NOB1, TRIM68, IARS1, PBXIP1, SORL1, OLFM3, FBN1, ZNF208, PDS5A, BYSL, DPF3, P2RX7, CPSF1, MCPH1, ZDHHC16, SLC6A6, ZC3H7B, IGHMBP2, BSN, TBCK, LRRTM3, SLC8A1, DIP2C, COQ8A, GPAT2
